Paper: PMC8024982
Source: Rummagene, which extracts columns of genes from supplementary tables. Genes are given as human symbols even where the study used another organism, and not in the table's order.

Column: main.nxml--Gene_names
Caption: of the overlap of SOM230 down-regulated plasma proteins from KPC (treatment Gem-SOM230 vs Gem) (**Table 4**)  Listing of Down-Regulated Proteins in KPC Plasma: Gemcitabine-SOM230 Vs GemcitabineOsteoprotegerinWISP-1CD14MyeloperoxidaseSerpin F1Angiopoietin-2CCL21EndoglinSerpin E1MMP-3M-CSFCCL22BAFFAdiponectinCCL17Gas 6IL23TNF-αProliferinLDL RIL17AC1q R1Pref-1E-selectinIGFBP-3VEGFCD160IL6MMP-9CXCL13IL3MMP-2PeriostinPCSK9OsteopontinIGFBP-5CXCL16Complement component C5CCL6CD40CXCL1CX3CL1Pentraxin 3IGFBP-2RBP4IL15ThrombopoietinTIM-1GDF-15VCAM-1IL1βCXCL10ICAM-1Complement factor DFetuin AFGF-21Chitinase 3-like 1IL1αEGFIGFBP-6Angiopoietin-like 3PD-ECGFP-selectinFlt-3 ligandIL7ChemerinCCL12CXCL9EndostatinHGFIFN-γIL1raDPPIVLipocalin-2IGFBP-1CXCL11CCL11
Genes (270): PGAM1, SPARC, PRDX1, QSOX1, NUCB1, SCRN1, TUBA4A, THBS2, SRGN, PCSK9, SPOCK1, MYH14, SERPINE1, ENO2, P4HB, COL6A2, ARHGEF18, VPS35, GREM1, NAPA, ST13, PLOD2, MYL6, FUCA2, FLNC, CCN2, APLP2, APOC3, TPM3, TRAP1, VAT1, YWHAH, ACTR3, PSAP, VIM, P3H1, PLOD1, PDIA4, EIF4A2, FN1, PSMB4, CAPZB, PCNA, PKM, ACTN1, EEF1G, HTRA1, CLTC, ACTG1, NR1D2, ADAMTS1, UCHL1, MMP2, PROS1, PNP, HLA-A, GSTP1, MDH1, FTL, C1R, H2BC13, NME2, EXT1, HEXA, NID1, PGK1, GALM, LDLR, INHBA, GANAB, EMILIN1, APEH, B2M, HABP2, GGH, WDR1, NACA, SRPX2, PRDX4, CCT8, PPP1CB, RNH1, IMPA1, CTSB, THBS1, CLIC1, SRPX, MFGE8, LTBP1, CPE, ECM1, ANGPTL2, S100A6, FMOD, NPM1, UBA1, SEC23A, RAP1A, EFEMP1, ALDOA, CTSD, HSPA6, PCBP1, CLIC4, PPP2R1A, HNRNPD, YWHAG, OLFML3, FDPS, CSRP1, EEF2, COL5A1, ACAP1, PLOD3, GAPDH, COCH, MXRA5, F9, TPI1, SFPQ, POSTN, UBA52, XRCC5, CLSTN1, CBR3, CCT3, VCL, HSPA5, IPO5, YWHAB, SERPINB6, H2AC20, DCN, CFAP57, B4GALT5, FTH1, LUM, RPLP1, LOXL2, ENO1, LAMC1, SET, TGFBI, YWHAE, CCT7, LGALS3BP, ACTC1, TFRC, OAF, HNRNPK, NUCLEOLIN, HEXB, UTS2, HSPA8, GPC1, NRP2, MBTPS1, PODN, FSTL1, G6PD, C1S, PLTP, EEF1B2, SDC4, PSMA1, NPEPPS, ACTN4, PTX3, DKK3, RCN1, LGALS1, TPM4, TUBB, TIMP2, COL1A2, NAP1L4, COL12A1, THBS3, STC2, SDF4, LAMB2, EIF4A1, GSTO1, KPNB1, DNAJC13, GOT2, WARS1, ACTB, MYH9, FSCN1, FSTL5, SFN, ANXA2, FBLN5, PXDN, MINPP1, CDC37, CALU, FLNA, CALM1, AEBP1, EFEMP2, CARS1, MFAP2, PGD, TLN1, VCP, NRP1, TUBA1B, NNMT, PAFAH1B1, CLEC11A, PGM1, ACLY, FBLN1, COL3A1, CSF1, SPAG9, CORO1C, DUT, LOX, AGRN, FBN1, CCDC80, TAGLN2, TNFRSF11B, BGN, CAP1, PRDX2, CCN1, ACAT2, CUTA, SULF1, COL6A1, TUBB4B, KPNA4, NTN4, SSB, APP, MSN, MMP3, SERPINE2, TPP1, PURB, GAPDHS, HSPD1, RAB6A, CAPZA1, THBS4, CTHRC1, HSPA1A, PPIA, GSN, PPP1R12A, DPYSL2, LAMB1, QPCT, PSMB6, HSP90AB1, EXT2, NUCB2, FBLN2, LTBP2, CNN3, HSP90AA1, CLU, ALB, IQGAP1, EEF1D, PSMA6

Column: main.nxml--Protein_name
Genes (25): IL11, RBP4, IGFBP3, CXCL9, CCL11, PCSK9, IGFBP5, CXCL11, SELE, SCO2, LIF, IL7, IL33, SELP, CD14, CXCL10, CD160, IL5, IL6, HAVCR1, IL13, IL10, IL4, IL15, IL27

Column: main.nxml--Protein_names
Genes (39): IGFBP3, GDF15, IL15, MMP3, CXCL9, IL7, CXCL11, HGF, CCL22, IL17A, MMP2, CCL17, CXCL10, HAVCR1, SELE, DLK1, TNFSF13B, VEGFA, RBP4, CXCL13, IGFBP5, CD40, EGF, IL3, SELP, MMP9, CD160, IGFBP1, CCL21, PCSK9, CD14, CCL11, CX3CL1, ICAM1, CXCL1, IGFBP6, SCO2, CXCL16, IL6
